Paper: PMC11208500
Gene lists read by software from the paper's tables and supplementary files (Rummagene). Names were converted to human gene symbols, whatever the organism studied; row order is not kept.

Column: 41467_2024_48711_MOESM1_ESM.pdf-1-Gene
Genes (33): CCT6A, TMSB4X, GSTO1, SOD3, ICAM2, DPP4, PPIA, C16orf46, RAB2B, ANK1, CA3, SAA2, RPS6KA3, PRDX2, ITSN1, GLIPR2, PZP, ALDOA, PEBP4, CCT3, P4HB, S100A9, ALCAM, NPEPPS, APMAP, TLN1, AMY1C, KRT25, HSPG2, DCD, FLNA, KRT10, RARRES2

Column: 41467_2024_48711_MOESM12_ESM.xlsx-9_80__ald_data-Unnamed_2
Genes (15): HLA-C, ATRN, AHSG, PTPRG, TFRC, CRP, APOA4, CPN2, ANPEP, CST3, LYZ, APOD, GC, S100A9, C8B

Column: 41467_2024_48711_MOESM14_ESM.xlsx-11_DA_diff-Unnamed_2
Genes (49): FLNA, PZP, CFH, KRT25, ALDOA, PRDX1, FUCA1, GALE, CFP, S100A9, F7, GSTO1, DPP4, LDHA, VNN1, SAA2, CCT3, TMSB4X, HSPG2, ALCAM, LOC102724971, MAN1A1, SOD3, GLIPR2, KRT10, HLA-C, PCYOX1, PRDX2, IGFBP4, APMAP, RARRES2, ITSN1, ANK1, P4HB, AMY1C, CRISP3, CRP, RAB2B, VPS13A, ICAM2, LOC102723407, MMRN2, COL6A3, DCD, TLN1, PEBP4, TTN, CA3, SPP2

Column: 41467_2024_48711_MOESM15_ESM.xlsx-12_ALD_comp_repeated-Unnamed_2
Genes (66): KRT25, CFH, FGL1, ALDOA, RAB2B, C16orf46, SPP2, SOD3, S100A9, MMRN2, HSPG2, TTN, MAN1A1, TLN1, VNN1, PCYOX1, GNPTG, GSTO1, FUCA1, PPIA, CCT6A, IGFBP4, PRDX1, DCD, PEBP4, CRISP3, COL6A3, RPS6KA3, LDHA, CRP, FLNA, ICAM2, GALE, KRT10, LOC102723407, TMSB4X, PRDX2, NPEPPS, CFP, ICAM1, GLIPR2, HLA-C, PZP, ALCAM, COL6A1, TIMP1, LOC102724971, FAH, P4HB, ANK1, DPP4, CA3, ICOSLG, RARRES2, ALDOB, AMY1C, SAA2, PTPRG, F7, VPS13A, OLFM1, ENPP2, CCT3, APMAP, CD109, ITSN1

Column: 41467_2024_48711_MOESM16_ESM.xlsx-13_ALD_method_comparison-Unnamed_2
Genes (283): C9, DCD, GPLD1, FCGBP, IGFBP6, OLFM1, FLNA, PF4, ALCAM, ETF1, VPS13A, CSF1R, FN1, IGFBP3, APOM, C1QA, PON1, SERPINA7, COL6A3, CLEC3B, PROS1, C4B_2, APOB, LYZ, CP, IGLL1, SERPINA1, RPS6KA3, P4HB, SRGN, IGFBP7, IGFALS, GC, HP, F12, CNDP1, FAH, MMRN2, MBL2, BTD, MASP2, THBS4, CPN1, F11, ITIH1, FGA, CD44, SERPINC1, MCAM, C8B, C2, C4A, HSPG2, CDH13, CA1, CCT6A, ALDOA, PI16, SERPINF2, KNG1, TTR, SERPINF1, GALNT5, ENPP2, ADIPOQ, SAA1, AGT, TF, NCAM1, SERPINA4, C8A, IGFBP4, GP1BA, TMSB4X, PRSS2, ORM1, RARRES2, COLEC11, HBA2, LGALS3BP, PCYOX1, PLG, JCHAIN, MST1, MMP2, VCAM1, MIA3, MAN1A1, TGFBI, PROZ, FASN, SAA2, SERPINA10, FGG, VILL, DSG2, ACTBL2, SPP2, FCN3, APOC4, ORM2, RAB2B, CRTAC1, CLU, CPB2, SERPINA6, THBS1, IGLL5, C4BPA, HLA-C, CRISP3, FGL1, CCT3, QSOX1, CD109, HABP2, APOC1, APOD, PTGDS, KLKB1, PRDX2, ANPEP, MASP1, APOH, ACTB, LNPEP, WFDC3, ASAP1, SOD3, TNXB, AZGP1, PROCR, CFD, C16orf46, ITIH3, BCHE, HSPD1, SERPING1, NPEPPS, SERPIND1, CD5L, PON3, APOE, C8G, PROC, PLXDC2, HGFAC, CDH5, CA3, HBD, CAMP, CST3, APOF, VWF, ICOSLG, APOL1, F9, CFHR1, LOC102724971, C1QB, LCP1, FETUB, TLN1, PEPD, FBLN1, CPN2, LRG1, LTF, LDHB, ALDOB, KDR, MEPE, HRG, TIMP1, LAMP2, C6, LPA, SERPINA3, TTN, DBH, APOA1, CFP, EFEMP1, VNN1, KRT18, VTN, SELENOP, ICAM2, C3, SERPINA5, GLIPR2, C1R, PIGR, AFM, F13B, HPR, S100A9, LDHA, ALB, RBP4, GPX3, FCGR3A, CFH, FUCA1, RYR2, C7, HSPA6, F10, GSN, ITIH4, GALE, SELL, CHL1, NRP1, LYVE1, ATXN3, C1RL, PEBP4, AHSG, HBG1, CRP, KRT1, GNPTG, F13A1, CD14, SAA4, KRT25, PRG4, PPBP, PLTP, PCSK9, ITSN1, F7, PCOLCE, PPIA, KRT10, ICAM1, APOA2, LBP, SHBG, LCAT, C1QC, TFRC, COL6A1, F2, PZP, CFI, F5, FCN2, S100A8, COMP, APCS, B2M, APMAP, PTPRG, GGH, APOA4, HPX, C1S, LOC102723407, HBB, ITIH2, VASN, ERN1, APOC3, AMBP, TMEM198, C5, C4BPB, FGB, PGLYRP2, GSTO1, PRDX1, LUM, ATRN, A2M, ECM1, A1BG, ANK1, AMY1C, GOLGA4, HSPA5, DPP4

Column: 41467_2024_48711_MOESM17_ESM.xlsx-14_ALD_DISEASE-Unnamed_1
Genes (341): MMP2, AGT, APOA4, TPM3, CRP, C3, NEO1, P4HB, ALDOB, CPN1, ERAP1, PON3, C1S, PSME1, A2M, HSPG2, TGFBI, CDH5, AFM, CFP, SOD3, LTF, ICAM1, CD109, ACLY, APOC4, CFL1, KRT9, APOE, LCP1, GSTO1, SERPINA5, PIGR, SAA2, HLA-C, PCOLCE, AMBP, KNG1, F7, SHBG, SERPINB1, RPS6KA3, F9, MCAM, TPM1, HSP90B1, F11, VCL, KRT5, TMSB4X, RPS3, TNXB, PRDX6, CFH, APOL1, MGP, PRDX3, SELL, LOC102723407, PRDX5, IGFBP7, LYVE1, YWHAZ, GAPDH, ANPEP, APOA1, HNRNPA2B1, HGFAC, A1BG, GP1BA, SPP1, ITGB3, AOC3, NCAM1, CLEC3B, LDHA, SERPINA6, FGA, CFI, SERPING1, PI16, C7, SPARC, HBA2, HSPD1, SERPINF2, CNN2, ITIH4, LNPEP, TF, FUCA1, MYH9, SAA1, CCT2, GSR, HRG, HSPA5, ITIH3, TTR, RBP4, C9, SERPINC1, FGG, LTA4H, SERPIND1, TAGLN2, ECM1, VASN, EFEMP1, ITIH1, FN1, VTN, C1R, C1QBP, FAH, COL18A1, C8B, PLA2G7, CSF1R, VDAC1, KRT1, PNP, FGL1, EEF2, IGFALS, H4C16, FETUB, TPI1, VWF, PPBP, ZYX, ADIPOQ, CA3, POSTN, PDIA4, FARSB, SERPINA10, TPM4, CETP, PLG, PGK1, ICAM2, ENPEP, COL6A3, PEPD, FCGR3A, C1QA, S100A9, GOLGA4, GANAB, KRT10, CHI3L1, FCGBP, DBH, S100A8, CPB2, F2, CKM, BTD, CNDP1, KLKB1, HP, RPLP2, C2, IGFBP2, SAA4, ACTG1, ITIH2, CCT3, GPX3, ITGA2B, PKM, GSN, CA1, HBB, NUCLEOLIN, MST1, C4A, CES1, IGLL1, F10, APOH, RPS18, NRP1, CD5L, F13A1, SERPINA7, COL6A1, PROCR, BCHE, CD14, LGALS3BP, F5, APOB, F13B, PROS1, TTN, CAMP, MIF, AZGP1, KRT6A, B2M, PGD, ILK, MASP2, PF4, FLNA, CFD, HABP2, LPA, CHGA, CFHR1, LRG1, QSOX1, MYL6, THBS4, THBS1, LAMP2, FCN2, PROC, CA2, LYZ, SERPINA1, ANK1, HSPA9, EIF4A1, CAT, PROZ, ALDH1A1, APOA2, PRDX2, SRGN, C5, VNN1, ITLN1, IGFBP3, ASAP1, COLEC11, C4BPA, RARRES2, APOC3, CCT7, BLVRB, HSP90AA1, CST3, IGFBP4, PVR, RUVBL1, DPP4, ENO1, SERPINA4, SLC3A2, HNRNPK, PGLYRP2, C1QC, PDIA6, APOC1, MMRN1, PRDX1, CDHR2, KRT16, MRC2, FCN3, TYMP, MIA3, HPX, AHSG, HSPA6, MASP1, HPR, HSPA8, PTMA, DCD, LTBP1, HSP90AB1, CP, LAMP1, PON1, F12, FTL, ALB, GOLM1, HBG2, COMP, ENPP2, APOF, TIMP1, CDH13, FASN, ORM2, TLN1, COL3A1, FBLN1, VCAM1, HBG1, GC, APOD, APCS, KDR, TFRC, PPIA, RYR2, G6PD, CD248, HBD, ACTB, ANXA2, GPLD1, LBP, ALDOA, CD44, ORM1, PCSK9, PTGDS, C6, CALR, ERN1, MAN1A1, SOD1, C8A, H6PD, LDHB, C1QB, KRT18, KRT14, FGB, CHL1, PDIA3, UBA1, APOM, PLTP, C8G, CLU, PZP, LCAT, ALCAM, SERPINF1, LUM, MBL2, IGFBP6, KRT17

Column: 41467_2024_48711_MOESM18_ESM.xlsx-3c-PG_Genes
Genes (13): APOA4, C8B, LYZ, CRP, CPN2, ATRN, HLA-C, AHSG, TFRC, CST3, GC, ANPEP, PTPRG

Column: 41467_2024_48711_MOESM18_ESM.xlsx-S6c-Gene_Names
Genes (1518): TNPO3, TRMT5, CWC22, PFN1, LYPLAL1, ZCCHC8, TLN2, UNC13D, PGM2, AAR2, EIF4EBP2, RABGEF1, ARF5, DNPEP, CLU, ICMT, RPL7L1, SSRP1, HSD17B10, TPX2, NDC1, AP2B1, DNAJB1, KNOP1, TOR1A, DIS3, POLR1B, GOT1, REPS1, CEP55, BRCC3, PAIP1, POLE4, WASL, IRGQ, MAPKAP1, PARP2, POLR2E, IRF2BPL, DNTTIP2, PLD3, BZW2, SMIM11, DHX15, NSUN4, SMAP1, ERC1, MRPL46, PGAM1, APOO, CDCA7L, OSBPL11, REPIN1, MON2, SLC3A2, MAP2K4, WDR1, NOP10, DDX27, UBQLN4, RRP1, NDUFA11, ZGPAT, NME1, TEX30, CMTR1, PRDX2, SLC7A5, KIF15, SUPT16H, COG4, MRPL44, ATP1B3, HIKESHI, MVK, PML, NOL9, DDB2, COG2, TIMM21, HPDL, MTHFD2, SCYL2, YAP1, RBBP7, TPBG, BOD1L1, TBL2, CCNT1, BDH2, ARHGEF1, TAX1BP3, PTPN23, CEBPB, FUNDC2, DDX19B, RNF213, NAMPT, PWP2, NAF1, SNX27, LUC7L3, PEX11B, BPTF, PAPSS2, COPS5, MAT2A, RPL7A, ACTR1B, GCN1, RPS6KA1, TIMCC, MAP4, ITGAV, ATP5ME, ACTR1A, TMEM214, YTHDF2, APTX, CDYL, TSLIG3B, BABAM1, SEC61B, XPC, DDB1, SCPEP1, ABHD14B, TUBAL3, GNL1, NDUFB4, ARFGAP1, GNAS, CHERP, RNF40, TMEM65, ARFIP2, LAS1L, EIF3A, SDC4, ARL6IP4, SSNA1, DARS2, RFK, DDX49, PKN1, EIF2B3, ALDH3A1, GCLC, GPR107, HACL2, SF3B2, ARF6, SETD3, CAD, NDUFB7, ARL2BP, MAP1S, ANAPC5, CBX1, CLASP1, MKI67, COPS2, RPS19, RPS12, CDC42BPB, ZNF638, EPS15, GSK3A, OTUD6B, IKBIP, TMEM165, TCF25, UQCRQ, NIT1, ECE1, SYNE2, IQGAP2, SYAP1, LTN1, SPC25, MED4, SDHC, OAS3, SACK1D, PRPF8, HSP90AB1, RAP1A, DTD1, MRPL32, NAPA, EPRS1, UTP25, MRGBP, AATF, HDHD2, NCBP1, CFDP1, SLC25A20, MRPL18, RPL34, PQBP1, PPP2CB, RICTOR, DBR1, ELOVL5, FAH, MBD2, JMJD6, MIEF1, TDP2, RAB5B, SNAP29, NPC1, IK, NBN, CDC123, RPRD1A, ACP2, CAT, RBM12B, NDUFS2, DHX16, BAG5, MRPL30, HNRNPH1, RPL5, SPAG9, CUL2, AKR1C2, DPY30, GTF2A1, RNASEH2B, MYH9, RPRD2, WDR48, PPP1R7, COQ9, IGF1R, GGCX, COMMD9, RSF1, ENOSF1, NOL3, GMFB, AKAP9, IER3IP1, NUP98, LNPEP, CTNND1, RPL6, WBP2, MED21, FTSJ3, TSEN15, HDAC2, RNF113A, DCXR, MYBBP1A, ATP6AP2, ACADVL, PPP1R14B, TBC1D4, WASF2, ACAA1, RAB23, CCDC97, ACTN1, CYB5R1, MRPL15, NOP58, RAD50, PROCR, NOL6, EXOC5, MAD1L1, RAB10, NUP188, S100A4, ACYP1, L1CAM, HMG20B, PNO1, PBXIP1, VAPA, SLC29A1, ITPR3, PATL1, NDRG1, COMT, DCAF13, CLTCL1, GCC2, KDSR, NSMCE1, GLRX, SUPT6H, KIF20A, ANO10, GPX1, ABCF1, CCDC124, RDH14, POFUT1, CDC42EP4, HSPA8, RBBP5, SLX9, ALG3, TPMT, SLK, NT5C, COX11, INTS7, TRIP11, NOC2L, MRPL13, ORC3, HDHD5, MPHOSPH10, POLR2K, PKM, TOE1, TBCD, CDKN2A, ADH5, GINS1, RACGAP1, AKR1C3, STX7, PEF1, SNUPN, SRSF7, GFM1, GNPNAT1, SF3B3, MRPL33, RPTOR, DDX31, LAMTOR1, PRMT5, FBXO30, NOA1, KDM3B, TFB1M, LRRFIP2, LAMTOR3, ECHDC1, EMC8, DDX23, IARS2, NT5C3A, MISP, MBOAT7, ALG1, CLNS1A, COX8A, ARFGAP2, TAF6, TLE5, WAC, ORC5, MRPS10, ZMYM4, CPSF2, TMUB1, HTATSF1, GBF1, WDR13, TSC22D1, QTRT1, LMNB1, EEF2, PUDP, PPIL2, BCS1L, NUDT16L1, ADI1, MSH3, ARL15, DHRS7, LAMC1, PSMA2, TMF1, ABCB6, DYNLRB1, DARS1, MGST1, FLII, HSP90B1, ASH2L, BCL10, LETM1, TSG101, EDF1, CRABP2, MRPL42, PKP3, SURF6, SNRPA, MRRF, DBN1, RBM25, TBC1D15, GOLGA2, FCF1, ZWILCH, YIF1A, BLOC1S1, GIT1, VPS13C, UQCRC1, GCHFR, DMAC2, CHMP1A, YIPF3, RIPK1, CLUH, ATP6V1F, CORO1B, MRPS26, IRF2BP2, RPUSD2, MYCBP2, PCMT1, TTI1, CTTNBP2NL, EMG1, PTPN2, SARNP, PNN, MRPL27, HUWE1, CASP2, SH3GLB2, GTF3C1, DDX47, SCAMP1, ATP6V1D, ADSL, PPP6R3, SNAPIN, PSMA5, LMO7, CPM, SMARCA2, TUBGCP3, UAP1, ATAD3A, SRSF6, HECTD3, APPL1, RER1, FTSJ1, HSPBP1, PRDX1, HMGN1, FAM234A, WDR6, NAA20, PCBP2, NSD2, EXOSC6, EIF3H, MCU, SP1, PLIN3, DPH2, PREB, PSMC5, UQCC1, MRE11, CAVIN1, DDOST, GEMIN2, TBL1XR1, THYN1, CBX8, PSMD9, GMPPB, RPL38, H3-7, SMS, DUS3L, AIP, SLC16A1, GYG1, PGM2L1, CCNH, SEC23A, RFC4, SMARCC2, ARID2, IVNS1ABP, USP36, POLR1E, DNAJC9, QTRT2, TMEM41B, KRAS, HAUS5, LLPH, DLGAP5, GTF2F2, DSTN, PDCL3, HPRT1, MRPL41, PDCD11, ALPL, USE1, MANF, NDUFV1, DRAP1, TAOK1, SNRPA1, TSEN34, SNRPC, SRPRB, FAM3C, EIF3I, RPL23A, GSTK1, TPP2, MYO1C, LSM8, CSRP2, SLC39A6, PFKL, INTS3, PALS1, CRELD2, COG3, NCOA5, DDX52, COBL, PAICS, C11orf98, ELP1, TIMM29, ALG5, PPM1F, BCKDHB, RNMT, MFAP1, WASHC3, RNASEH2C, SPINK6, RPS6KA3, ATP2A2, MED24, UQCRH, EIF4A2, NUBP1, ZNRF2, WARS2, TTC4, SYF2, NIT2, MAPK1IP1L, TERF2, FKBP15, CD320, IMPA1, VIRMA, GMDS, SAMD9, AMPD2, SRCAP, TES, VPS45, CCT3, CALCOCO2, ACAT2, PHF3, RPL36, EXOC8, CFL2, ENOPH1, MMGT1, EMC1, WRAP53, MAP7D3, TXN2, CKB, AFG3L2, ABCC1, HAGH, DDX41, EIF4G1, UTP4, MVB12A, CPT2, ABRAXAS2, ALYREF, PSMC2, NDUFAF1, KIF2C, RPS28, LIG1, SETD7, MRPS9, XPO4, GNB4, NUP214, SUMO1, TMEM201, EXOC1, ATP2B1, TELO2, RTN4IP1, AKR1A1, WASHC5, CEPT1, PRDX6, DDX10, POLE, APRT, SLC7A1, CSTB, KPNB1, DPP9, SAR1A, SAP30BP, NBAS, COL12A1, USP15, PRSS21, NPM3, CFL1, TMTC3, SEPTIN8, AP2S1, IPO7, BRD2, MRPL22, ABCB10, PTPN11, EHBP1L1, VIM, AHNAK2, RPL28, NDUFA5, PDCL, ARL6IP5, OCRL, UGGT1, OTULIN, RPP25, DHX40, TRMT112, CRIPT, PELP1, TM9SF4, EIF4EBP1, RBM42, GLMN, S100A6, PPAT, PEX3, DNAJC2, GALK1, ANKZF1, CNPY4, MZT1, EIF5B, APOOL, AGPAT5, GRPEL1, GOLGB1, AAMP, EIF2S2, SCAF8, ATP2C1, GTF2E2, PPFIBP1, PSMG3, GPRC5A, PPIL4, PHF10, CHD1L, MTCH1, S100A16, RNASEH2A, INTS13, LARS2, NAA40, CAPN2, SPOUT1, LANCL1, FRG1, SCO1, PSMD2, MIMS1, HMGB2, MDH2, TIMM22, CSTF2T, ROBO1, IFI16, TOR1B, SLC25A3, PDCD6IP, DUSP12, LSM5, PFN2, NUDT15, EXOC3, NT5C2, STX6, DAXX, IPO8, MAK16, MED1, HMGCL, POGLUT2, CENPV, RAD23B, BIN1, ANP32A, UBE3C, PURA, COX7A2, KNSTRN, RHEB, SRSF4, EPHX1, PCBD1, SNCG, PPIL3, KANK2, UBAP2, PTPMT1, FAM120A, TRABD, NDUFB3, MUC16, OXSM, RABGGTA, MED20, SMG9, PSMD14, TBCA, MRPL10, MAVS, KAT7, STK26, ATP11C, CISD1, CWF19L1, YTHDF1, ITGA5, UBE2H, MYO9B, CDC23, SCARB1, EED, PPL, TERF2IP, ELOB, PPA1, C15orf40, TAGLN2, ATOX1, ATP6V1C1, ASCC2, TASOR, NME7, POLD1, CNOT9, MRPL35, SAC3D1, ANAPC2, DNAJC21, CUEDC2, GOLGA3, NFS1, GTF3C5, DAGLB, PIN4, PGK1, RPS16, HM13, CC2D1B, AVEN, ZNF593, TJP1, ERGIC3, SMARCE1, OARD1, GTF3C2, NEK7, RABL6, BRD8, CAPN7, GOPC, MRPS16, PYCR1, NIF3L1, YTHDC2, PCYOX1, DNAJC11, WDR5, YBX1, TNPO2, PON2, POP4, EIF1AD, ZC3H18, ADD1, EIF3G, NEDD1, BAIAP2L1, ABCD1, MAP7D1, FEN1, MRM3, DCTN2, TXNDC17, DRG2, LCLAT1, WDR73, GNG5, NDUFS4, VPS36, KYAT1, CLTB, EEF1B2, GGA2, DHX8, ATP6V1B2, SPATS2, EHMT2, ATL2, PLOD2, QSOX2, FNBP1, NAXE, FKBP14, ANXA13, BLVRB, TMED4, UHRF1, FRYL, PARK7, IWS1, METTL1, QNG1, TNS3, MYO18A, TOP2B, GOLIM4, SFN, RUVBL1, ASF1A, LPP, HUS1, CACYBP, UBQLN1, PSMC4, SERPINB5, PSMD5, TAMM41, TST, PPIC, XPOT, GNL2, NOL10, COPB2, NAA35, KPNA1, HYPK, PRRC1, PHACTR4, SEH1L, POLR3E, THG1L, BICD2, H1-10, VPS37A, VPS35, ZNF512, TRIP13, IQGAP1, RCL1, FKBP4, CTNNB1, GAPDH, NUDT9, SMYD3, TSN, ARHGDIA, THUMPD1, GOLM2, TK1, BRD3, HMG20A, BPNT1, VAMP8, PEX14, CHEK1, COMMD4, NPC2, YEATS4, RRP15, COG6, DR1, MRPL28, PPP2R1B, LSM6, RRAS2, CCT2, FXR1, APEX1, DTL, ALDH16A1, PRKAB1, PCNA, ERCC2, SNRPD2, MRFAP1, USP19, VPS50, DCP1A, IPO4, SCAF11, MTRR, RALB, HECTD1, GTPBP10, ASCC1, TRIM56, VPS33A, CDK7, MRPL2, SON, UBE4A, CTBP1, NFIB, TTC39C, MORC2, IAH1, ARHGAP18, ATP5MK, UBA6, NEK9, TBL3, GSR, RBM5, RNF126, XPO1, SGTB, MDC1, CSNK2A2, ENDOG, NUDCD2, PA2G4, CCDC137, CLK3, RIOX2, GADD45GIP1, RCC1L, DCAF16, EHD2, ALCAM, MTPN, P4HA1, RPP40, RPS17, MTX1, SQOR, NCS1, XRCC4, SRA1, PMPCA, LBR, SDE2, POLR2A, CLPTM1, ELP3, TRIP4, ISY1, ITPRID2, TUBA4A, NIFK, MRPL49, CNOT1, AHCTF1, PPP1R8, CUL1, ELOF1, NDUFA13, ATF7, GPATCH8, ATP6V1H, INTS11, VAMP7, PRKACB, GUSB, DHX9, VPS26B, GART, PTK2, ATR, HPD, IARS1, CDK4, DECR2, CKS1B, MMAB, HSPA4, DNAJA2, BIRC6, CNOT10, NXN, MED18, TOM1, YBEY, AGFG1, NFIC, RSRC2, ITPRIP, TOR1AIP2, HIBADH, PRDX3, PTCD3, TUT1, COPS6, PDCD10, RPN1, PPP2R5E, SEC24A, CDK9, DYNC1I2, CNDP2, PRPF38B, MPHOSPH6, NUSAP1, FARSA, NCK1, FBL, USP11, PCK2, NCOR1, TTC33, TRUB1, CIP2A, GIT2, PCLAF, GLE1, MRPS31, HNRNPC, SEPTIN9, ERBIN, AP2A1, PPP1R11, UCHL3, NDUFB11, TTI2, RFX1, GPALPP1, PGGT1B, ZWINT, PNPLA6, AGRN, SPRYD7, COMMD10, TTLL12, ADAM9, CHAMP1, CDK5RAP1, TFCP2, SAFB2, CSRP1, UBE3A, TGOLN2, CPS1, ERCC3, ADD3, SPCS2, AQR, SYNPO, UCHL5, ALG13, VWA8, SNX1, PFKFB2, CTPS2, ERI1, TPD52L1, DPM1, TRIP10, ROCK1, ODR4, WRNIP1, CD2BP2, COPS7B, XRN2, LIMD1, CUL4B, SPART, CPNE8, GPATCH4, OGT, TRA2A, LCMT1, ITGB4, RANBP6, LY6K, DCTN6, CMPK1, COX6C, NUP85, TRRAP, ACAA2, USP10, PRKAR2A, SS18, CUL4A, TIGAR, PCID2, PDXDC1, UBXN4, CSTF2, GALK2, INPPL1, NOL8, FDXR, CAPNS1, SVIL, TMEM11, NOP9, IKBKB, PPP4R2, PSMG4, PPP1CA, SURF4, APOC3, BAG1, ATXN7L3B, DDAH1, FAM177A1, S100A2, RSBN1L, PRIM1, GALNT7, HMGN5, SNX17, GINS3, ACTR10, RNPS1, EEFSEC, EIPR1, UQCRC2, PBRM1, ACOT8, NUP133, IPO9, GPI, MAD2L1, DFFA, ZC3H15, UBR5, SLC25A12, UBAC1, MRPL19, PHPT1, SMIM12, CRIP2, RTCA, DUSP3, PRKRA, THOC5, SAE1, GSDME, EDC3, TMED2, GATD3, RBM39, VPS37B, RPS13, EXOC7, PPP1R18, FASTKD3, RAB32, APEH, MED15, UBE2V2, UBE2Z, VDAC3, PSMG2, CMAS, VCP, SLC38A2, PSMD1, COMMD6, CASK, SREK1, ARHGEF10, MRPS35, ZNHIT2, PSMB2, MTREX, ARMCX3, TRMT1, PANK4, LMAN2, PIK3C3, IDH2, NDUFV2, POLR2G, DHFR, COPG1, UBR4, UTP15, FTH1, MAP2K7, CGGBP1, CFAP298, CCDC47, NUDCD3, EIF4A3, COA4, AGK, DNAJC17, TACO1, BUD31, ARCN1, RPL11, DDX55, ETFA, PFKP, NUF2, CETN2, GRHPR, DCK, BCLAF1, BAZ1A, DHX38, PPP4R3A, UBR1, MRPL48, MDH1, PEA15, EYA3, HIRIP3, MRPL34, STX4, ZFR, LONP1, ATAD3B, YTHDC1, SSR1, ELOVL1, ZC3H7B, RAD18, ARL3, NFYB, PPIF, MRPL16, SLC30A1, KLC4, ABCD3, TXNL4A, NFU1, TIMM8A, GIPC1, MSN, PPT1, TIA1, SPPL2A, VPS18, RABAC1, RBMX, XRCC5, PEX19, CHCHD4, FXN, SPTBN2, SPATS2L, ACOT9, UBE2E1, TBC1D2, ZC3H14, NARS1, RPL31, RSL24D1, HAX1, BST2, C19orf53, CLIP1, LSM12, NOP14, DCTN5, FTL, IFRD1, LEO1, IFITM3, CLIC4, NCLN, BAG3, GAA, CMC1, CNPY3, L2HGDH, SSR4, MAPK3, ISOC1, IMPDH2, NSA2, TBC1D10B, SLC35A4, SELENOF, NVL, TSLIG2, LANCL2, TSFM, CCS, IGBP1, RAD23A, CC2D1A, DST, MYL6, BCAT2, HERC4, ASAH1, C17orf75, NUCKS1, FKBP5, TIAL1, NFKB2, MRPS7, SMG8, CHMP5, C11orf68, TIMM8B, SLC27A2, SYPL1, CLPTM1L, SLC39A10, RPP38, CD44, NEDD4, MARCKS, MTMR12, MFF, SLC1A5, NLN, ANKFY1, ECT2, GNA13, WDR44, GIGYF2, WIZ, MVD, SRSF9, ABRACL, EML3, CASP9, RPS25, PXN, STRBP, COQ6, CTSC, LPCAT1, MTX2, WDR43, CERS2, SURF2, FLNB, COTL1, RHOC, ITGB1, TBK1, PGP, ARHGAP35, C9orf78, ACSF3, MET, ACIN1, TOR1AIP1, TM9SF3, GLTP, PLCG1, MRM1, RTN4, RELCH, LARP4, TCP11L1, MRPL11, PMPCB, TRIM32, VASN, FNBP4, ATG7, SGF29, SUPT5H, TUFM, STRN, HINT2, ZC3H13, CTSL, PSAT1, ARMC6, MEA1, PFDN5, SMPD4, TGM2, CHMP2A, PTPN12, ADISSP, GPS1, COG1, HNRNPH3, DERA, MTMR2, ZRANB2, SNF8, SNX12, SKP2, NOTCH2, EIF4G2, IDH3A, HARS2, FASN, PRRC2B, TRIM28, UBP1, AAAS, ASNS, TBC1D9B, FASTKD5, PLS1, TRAPPC3, NDUFA2, ANAPC4, ACTR5, PSMC1, ATRX, RAB13, GOSR1, DPF2, MSI2, COX7A2L, GDI1, EPS15L1, TLN1, RNF2, GALE, FKBP10, RBM33, CHMP3, BOP1, HACD3, PRIM2, HSPA13, TMEM87A, IMMT, TACC3, SYNGR2, PNKP, PNP, YIPF6, SEC62, RPA2, DIAPH2, EIF3B, CMC2, WDR76, HDDC2, POLR2D, FSCN1, RANBP3, EIF4E, UTRN, CEP170, VPS25, PRKAA1, ZMPSTE24, CIAO2A, VAC14, MOV10, PPP3R1, HEATR6, MALT1, SH3BGRL3, CTNNA1, PI4K2A, CASP7, THOC1, DHRS1, MTMR6, NNT, TMX3, RMDN3, DYNLT1, COA3, ADK, INTS9, RPL3, FMR1, RBMS2, NELFA, ITPR1, NUDT12, MLST8, RPIA, SH3BGRL, COX17, DPY19L1, PAXBP1, COIL, HSPE1, SCRN1, FAF2, NFIA, LARP4B, SUCLA2, VMP1

Column: 41467_2024_48711_MOESM18_ESM.xlsx-S8a-g-PG_Genes
Genes (226): APOA2, CDH5, IGFBP6, AFM, CHL1, PROCR, C7, SERPINF1, PON3, FCGR3A, BCHE, CFH, CPB2, LRG1, C8B, VILL, FGG, A2M, APOB, HRG, F9, SELENOP, CNDP1, GGH, LOC102724971, F10, ITIH1, WFDC3, ORM2, GALE, F13A1, FETUB, THBS4, KLKB1, PRG4, C1RL, FGA, HBB, PLG, APOE, F13B, IGLL1, C1R, LYZ, APOC1, CD44, CP, MEPE, SPP2, C4A, APOM, HBD, QSOX1, C4BPA, HABP2, CFI, C6, CST3, PRSS2, KRT1, APOA1, MAN1A1, CRP, MIA3, SERPINA3, PEPD, CPN1, TGFBI, CD14, PPBP, SERPINA10, VNN1, PF4, PRDX1, LDHA, PLTP, KDR, GC, LNPEP, IGLL5, EFEMP1, SERPINC1, GP1BA, CSF1R, FGB, ECM1, APOC3, GOLGA4, APOC4, APOF, PON1, C9, PIGR, AMBP, RYR2, CD5L, ORM1, CFD, COMP, C5, LTF, IGFALS, TNXB, TTN, A1BG, F2, ALDOB, VASN, FBLN1, GPLD1, SERPINA1, TF, B2M, HBA2, ATRN, IGFBP3, SERPINA7, GALNT5, HSPA6, MASP1, ITIH2, C8A, F12, APOL1, AGT, APOD, TMEM198, SERPINA5, IGFBP7, GSN, LAMP2, THBS1, VWF, PCYOX1, MMP2, NRP1, HSPA5, ASAP1, COLEC11, PROZ, MBL2, CRISP3, VPS13A, SHBG, LPA, F5, TFRC, CFP, SAA1, PROS1, LBP, SERPINA4, APOH, C3, C8G, HPX, LYVE1, FN1, CLEC3B, BTD, VCAM1, SERPINF2, PLXDC2, JCHAIN, C1QB, SAA4, ANPEP, PROC, APOA4, SERPINA6, LGALS3BP, AHSG, LCP1, S100A8, ITIH3, HBG1, CRTAC1, MCAM, PTGDS, SERPING1, APCS, ITIH4, C1QC, PGLYRP2, FCGBP, CA1, COL6A3, RBP4, KRT18, ERN1, CAMP, LCAT, VTN, HGFAC, FCN3, ACTB, SELL, TTR, HSPD1, ALB, CLU, C4BPB, LUM, IGFBP4, F11, C2, GPX3, DBH, C1S, F7, CFHR1, FCN2, ADIPOQ, PI16, HPR, HP, MST1, CDH13, KNG1, FASN, C4B_2, AZGP1, CPN2, MASP2, C1QA, SERPIND1
